Paper: PMC10909110
Gene lists read by software from the paper's tables and supplementary files (Rummagene). Names were converted to human gene symbols, whatever the organism studied; row order is not kept.

Column: APJCP-24-4195.nxml-Table_1-Explanation
Genes (51): ABCB1, AKT1, AR, ATM, BARD1, BMPR1A, BRCA1, BRCA2, BRIP1, CASP8, CBR3, CENPF, CHEK2, CYP19A1, CYP2B6, CYP2C19, CYP2D6, CYP3A4, DPYD, ESR1, FABP4, FECH, FGFR2, FGFR4, GPX4, LGR6, LSP1, MBL2, MMP9, MRTFA, NOS3, NQO1, NQO2, OCA2, PEX14, PRC1, RAD51, RARG, SDHB, SDHD, SLC22A16, SLC28A3, SLC4A7, SLCO1B3, STXBP4, TGFB1, TNFRSF11A, TOX3, TP53, UGT1A6, XRCC2
